Paper: PMC10809641 (part 5 of 5)
Source: Rummagene, which extracts columns of genes from supplementary tables. Genes are given as human symbols even where the study used another organism, and not in the table's order.

Column: DataSheet3.pdf-363-SMC6
Genes (45): MIEF1 MIEF2 PPP4R3A SMCHD1 SMCO2 SMCO4 SMCP SMCR8 SMG1 SMG5 SMG6 SMG7 SMG9 SMIM1 SMIM10 SMIM11 SMIM12 SMIM14 SMIM15 SMIM17 SMIM18 SMIM19 SMIM21 SMIM23 SMIM5 SMIM7 SMIM8 SMIM9 SMN1 SMN2 SMNDC1 SMO SMOC1 SMOC2 SMOX SMPD1 SMPD2 SMPD3 SMPD4 SMPDL3A SMPDL3B SMPX SMS SMTN UQCC5

Column: DataSheet3.pdf-364-SMTNL1
Genes (31): SMTNL2 SMU1 SMUG1 SMURF1 SMURF2 SMYD1 SMYD2 SMYD3 SMYD4 SMYD5 SNAI1 SNAI2 SNAI3 SNAP23 SNAP25 SNAP29 SNAP47 SNAP91 SNAPC1 SNAPC2 SNAPC3 SNAPC4 SNAPC5 SNAPIN SNCA SNCAIP SNCB SND1 SNED1 SNF8 SNIP1

Column: DataSheet3.pdf-367-SNORD48
Genes (29): SNPH SNRK SNRNP200 SNRNP25 SNRNP27 SNRNP35 SNRNP40 SNRNP48 SNRNP70 SNRPA1 SNRPB SNRPB2 SNRPC SNRPD3 SNRPE SNRPF SNRPG SNRPN SNTA1 SNTB1 SNTB2 SNTG1 SNTG2 SNTN SNU13 SNUPN SNW1 SNX1 SNX10

Column: DataSheet3.pdf-368-SNX11
Genes (46): ARHGAP33 CAPN15 MTCL2 MTCL3 SNX12 SNX13 SNX14 SNX15 SNX16 SNX17 SNX18 SNX19 SNX2 SNX20 SNX21 SNX22 SNX24 SNX25 SNX27 SNX29 SNX3 SNX30 SNX31 SNX32 SNX33 SNX4 SNX5 SNX6 SNX7 SNX8 SNX9 SOAT1 SOAT2 SOBP SOCS1 SOCS2 SOCS3 SOCS4 SOCS5 SOCS6 SOCS7 SOD1 SOD2 SOD3 SOHLH1 SOHLH2

Column: DataSheet3.pdf-369-SON
Genes (45): SORBS1 SORBS2 SORBS3 SORCS1 SORCS2 SORCS3 SORD SORL1 SORT1 SOS1 SOS2 SOST SOSTDC1 SOWAHA SOWAHB SOX1 SOX10 SOX11 SOX12 SOX13 SOX14 SOX15 SOX17 SOX18 SOX21 SOX3 SOX30 SOX4 SOX5 SOX6 SOX7 SOX8 SOX9 SP1 SP100 SP110 SP140 SP140L SP2 SP3 SP4 SP5 SP6 SP7 SP8

Column: DataSheet3.pdf-370-SP9
Genes (44): AFG2A AFG2B SPACA1 SPACA3 SPACA4 SPACA5 SPACA6 SPACA7 SPAG1 SPAG11B SPAG16 SPAG17 SPAG4 SPAG5 SPAG6 SPAG8 SPAG9 SPAM1 SPARC SPARCL1 SPAST SPATA1 SPATA13 SPATA16 SPATA17 SPATA18 SPATA2 SPATA20 SPATA21 SPATA22 SPATA24 SPATA2L SPATA3 SPATA33 SPATA4 SPATA6 SPATA6L SPATA7 SPATA9 SPATC1 SPATC1L SPATS1 SPATS2 SUN5

Column: DataSheet3.pdf-371-SPATS2L
Genes (48): CBY2 EPPIN SPART SPC24 SPC25 SPCS2 SPCS3 SPDEF SPDL1 SPDYA SPDYC SPDYE1 SPDYE4 SPDYE6 SPECC1 SPECC1L SPEF1 SPEF2 SPEG SPEM1 SPEN SPESP1 SPG11 SPG21 SPG7 SPHK1 SPHK2 SPHKAP SPI1 SPIB SPIC SPICE1 SPIDR SPIN1 SPIN2A SPIN2B SPIN3 SPIN4 SPINK1 SPINK13 SPINK14 SPINK2 SPINK5 SPINK7 SPINK8 SPINK9 SPINT1 SPINT2

Column: DataSheet3.pdf-372-SPINT3
Genes (48): SPINT4 SPIRE1 SPIRE2 SPN SPNS1 SPNS2 SPNS3 SPO11 SPOCD1 SPOCK1 SPOCK2 SPOCK3 SPON1 SPON2 SPOP SPOPL SPP1 SPPL2A SPPL2B SPPL2C SPPL3 SPR SPRED2 SPRED3 SPRN SPRR1B SPRR2A SPRR2B SPRR2F SPRY1 SPRY2 SPRY3 SPRY4 SPRYD3 SPRYD4 SPRYD7 SPSB1 SPSB2 SPSB3 SPSB4 SPTA1 SPTAN1 SPTB SPTBN1 SPTBN2 SPTBN4 SPTBN5 TRIM51

Column: DataSheet3.pdf-373-SPTLC1
Genes (47): MISFA SPTLC2 SPTLC3 SPTSSA SPTY2D1 SPX SPZ1 SQLE SQOR SQSTM1 SRA1 SRBD1 SRC SRCAP SRCIN1 SRD5A1 SRD5A2 SRD5A3 SREBF1 SREBF2 SREK1 SREK1IP1 SRF SRFBP1 SRGAP1 SRGAP2 SRGAP2C SRGAP3 SRGN SRI SRL SRM SRMS SRP14 SRP19 SRP54 SRP68 SRP72 SRP9 SRPK1 SRPK2 SRPK3 SRPRA SRPRB SRPX SRPX2 SSC4D

Column: DataSheet3.pdf-374-SRR
Genes (45): ITPRID2 SRRM1 SRRM2 SRRM3 SRRM4 SRRT SRSF10 SRSF11 SRSF12 SRSF2 SRSF5 SRSF7 SRSF8 SRSF9 SRXN1 SS18 SS18L1 SS18L2 SSB SSBP1 SSBP2 SSBP3 SSBP4 SSC4D SSC5D SSH1 SSH2 SSH3 SSPN SSR1 SSR2 SSR3 SSR4 SSRP1 SST SSTR1 SSTR2 SSTR3 SSTR5 SSU72 SSUH2 SSX1 SSX2IP SSX3 ZNRD2

Column: DataSheet3.pdf-375-SSX5
Genes (40): DENND2B SSX7 ST13 ST14 ST18 ST20-MTHFS ST3GAL1 ST3GAL2 ST3GAL3 ST3GAL4 ST3GAL5 ST3GAL6 ST6GAL1 ST6GAL2 ST6GALNAC2 ST6GALNAC3 ST6GALNAC4 ST6GALNAC5 ST6GALNAC6 ST7 ST7L ST8SIA1 ST8SIA2 ST8SIA3 ST8SIA4 ST8SIA5 ST8SIA6 STAB1 STAB2 STAC STAC2 STAC3 STAG1 STAG2 STAG3 STAM STAM2 STAMBP STAMBPL1 STAP1

Column: DataSheet3.pdf-376-STAP2
Genes (44): STAR STARD10 STARD13 STARD3 STARD3NL STARD5 STARD6 STARD7 STARD8 STARD9 STAT1 STAT2 STAT3 STAT4 STAT5A STAT5B STAT6 STATH STAU1 STAU2 STBD1 STC1 STC2 STEAP1 STEAP1B STEAP2 STEAP3 STEAP4 STIL STIM1 STIM2 STIP1 STK10 STK11 STK11IP STK16 STK17A STK17B STK24 STK25 STK3 STK31 STK32A WHR1

Column: DataSheet3.pdf-377-STK32B
Genes (45): STK32C STK33 STK35 STK36 STK38 STK38L STK39 STK4 STK40 STKLD1 STMN1 STMN2 STMN3 STMN4 STMND1 STOM STOML1 STOML3 STON1-GTF2A1L STON2 STOX1 STOX2 STPG1 STPG2 STRA6 STRA8 STRADA STRADB STRAP STRBP STRC STRIP1 STRIP2 STRN STRN3 STRN4 STS STT3A STT3B STUB1 STX10 STX11 STX12 STX16 STX17

Column: DataSheet3.pdf-378-STX18
Genes (43): STX1A STX1B STX2 STX3 STX4 STX5 STX6 STX7 STX8 STXBP1 STXBP2 STXBP4 STXBP5 STXBP5L STXBP6 STYK1 STYX STYXL1 SUB1 SUCLA2 SUCLG1 SUCLG2 SUCO SUDS3 SUFU SUGCT SUGP1 SUGP2 SUGT1 SULF1 SULF2 SULT1A1 SULT1A2 SULT1B1 SULT1C2 SULT1C3 SULT1C4 SULT2A1 SULT2B1 SULT4A1 SUMF1 SUMF2 SUMO1

Column: DataSheet3.pdf-379-SUMO2
Genes (44): KMT5B KMT5C SUMO3 SUN1 SUN2 SUN3 SUN5 SUOX SUPT16H SUPT20H SUPT3H SUPT4H1 SUPT5H SUPT6H SUPT7L SUPV3L1 SURF1 SURF2 SURF4 SURF6 SUSD1 SUSD2 SUSD4 SUSD5 SUSD6 SUV39H1 SUV39H2 SUZ12 SV2A SV2B SV2C SVBP SVEP1 SVIL SVIP SVOP SVOPL SWAP70 SWSAP1 SYAP1 SYBU SYCE1 SYCE1L SYCE2

Column: DataSheet3.pdf-380-SYCE3
Genes (46): SYCN SYCP1 SYCP2L SYCP3 SYDE1 SYDE2 SYK SYMPK SYN1 SYN2 SYN3 SYNC SYNCRIP SYNDIG1 SYNDIG1L SYNE1 SYNE2 SYNE3 SYNGAP1 SYNGR1 SYNGR2 SYNGR3 SYNGR4 SYNJ1 SYNJ2 SYNJ2BP-COX16 SYNM SYNPO SYNPO2 SYNPO2L SYNPR SYNRG SYP SYPL1 SYPL2 SYS1 SYT1 SYT10 SYT11 SYT12 SYT13 SYT14 SYT15 SYT16 SYT17 SYT2

Column: DataSheet3.pdf-381-SYT3
Genes (47): SYT4 SYT5 SYT6 SYT7 SYT8 SYT9 SYTL1 SYTL2 SYTL3 SYTL4 SYTL5 SYVN1 SZRD1 SZT2 TAAR2 TAAR6 TAAR8 TAAR9 TAB1 TAB2 TAB3 TAC1 TAC3 TAC4 TACC1 TACC2 TACC3 TACO1 TACR1 TACR2 TACR3 TACSTD2 TADA1 TADA2A TADA2B TAF1 TAF10 TAF12 TAF13 TAF1A TAF1B TAF1C TAF1D TAF1L TAF2 TAF3 TBXT

Column: DataSheet3.pdf-382-TAF4
Genes (47): TAF4B TAF5 TAF5L TAF6 TAF6L TAF7 TAF7L TAF8 TAF9 TAF9B TAGAP TAGLN TAGLN2 TAGLN3 TAL1 TALDO1 TAMM41 TANC1 TANC2 TANGO2 TANGO6 TANK TAOK1 TAOK2 TAOK3 TAP1 TAP2 TAPBP TAPBPL TAPT1 TARBP1 TARBP2 TARDBP TARM1 TARP TARS1 TARS2 TARS3 TAS1R1 TAS1R2 TAS1R3 TAS2R1 TAS2R16 TAS2R3 TAS2R30 TAS2R31 TAS2R38

Column: DataSheet3.pdf-383-TAS2R39
Genes (44): TAS2R40 TAS2R42 TAS2R5 TAS2R9 TASP1 TATDN1 TATDN2 TATDN3 TAX1BP1 TAX1BP3 TBATA TBC1D1 TBC1D10A TBC1D10B TBC1D10C TBC1D12 TBC1D13 TBC1D14 TBC1D15 TBC1D16 TBC1D17 TBC1D19 TBC1D2 TBC1D20 TBC1D21 TBC1D22A TBC1D22B TBC1D23 TBC1D24 TBC1D25 TBC1D26 TBC1D28 TBC1D2B TBC1D30 TBC1D31 TBC1D32 TBC1D3C TBC1D3G TBC1D4 TBC1D5 TBC1D7 TBC1D8 TBC1D8B TBC1D9

Column: DataSheet3.pdf-384-TBC1D9B
Genes (48): FASTKD4 FYRD1 TBCA TBCB TBCC TBCCD1 TBCD TBCE TBCEL TBCK TBK1 TBKBP1 TBL1X TBL1XR1 TBL1Y TBL3 TBP TBPL1 TBPL2 TBR1 TBX1 TBX10 TBX15 TBX18 TBX19 TBX2 TBX20 TBX21 TBX22 TBX3 TBX4 TBX5 TBX6 TBXA2R TBXAS1 TC2N TCAF1 TCAF2 TCAP TCEA1 TCEA2 TCEA3 TCEAL1 TCEAL2 TCEAL4 TCEAL5 TCEAL7 TCEAL8

Column: DataSheet3.pdf-385-TCEANC
Genes (43): CRIPTO DRC5 DYNLT2B DYNLT4 DYNLT5 ELOA ELOB ELOC TCEANC2 TCERG1 TCERG1L TCF12 TCF15 TCF19 TCF20 TCF21 TCF23 TCF24 TCF25 TCF3 TCF4 TCF7 TCF7L1 TCF7L2 TCFL5 TCHH TCHHL1 TCHP TCIRG1 TCL1A TCL1B TCN1 TCN2 TCOF1 TCP1 TCP10L TCP11 TCP11L1 TCP11L2 TCTN1 TCTN2 TCTN3 TDG

Column: DataSheet3.pdf-386-TDO2
Genes (47): SPMIP8 TDP1 TDRD1 TDRD10 TDRD12 TDRD3 TDRD5 TDRD6 TDRD7 TDRD9 TDRKH TDRP TEAD1 TEAD2 TEAD3 TEAD4 TEC TECPR1 TECPR2 TECR TECRL TECTA TECTB TEDDM1 TEF TEK TEKT1 TEKT2 TEKT3 TEKT4 TEKT5 TELO2 TEN1 TENM1 TENM2 TENM3 TENM4 TEP1 TERF1 TERF2 TERT TES TESC TESK1 TESK2 TESPA1 TNS2

Column: DataSheet3.pdf-387-TESSP1
Genes (47): CIMIP4 TET1 TET2 TET3 TEX10 TEX101 TEX11 TEX12 TEX13A TEX13B TEX14 TEX15 TEX19 TEX2 TEX22 TEX26 TEX261 TEX264 TEX29 TEX30 TF TFAP2A TFAP2B TFAP2C TFAP2D TFAP2E TFAP4 TFB1M TFCP2 TFCP2L1 TFDP1 TFDP2 TFDP3 TFE3 TFEB TFEC TFF1 TFF2 TFF3 TFG TFIP11 TFPI TFPI2 TFPT TFR2 TFRC TG

Column: DataSheet3.pdf-388-TGDS
Genes (42): NELFCD SPMAP2 TGFA TGFB1 TGFB1I1 TGFB2 TGFB3 TGFBI TGFBR2 TGFBR3 TGFBR3L TGFBRAP1 TGIF1 TGIF2 TGIF2LX TGIF2LY TGM1 TGM2 TGM3 TGM4 TGM5 TGM6 TGM7 TGOLN2 TGS1 TH THADA THAP1 THAP10 THAP11 THAP2 THAP3 THAP4 THAP5 THAP7 THAP8 THAP9 THBD THBS1 THBS2 THBS3 THBS4

Column: DataSheet3.pdf-389-THEGL
Genes (44): MYO18A THEM4 THEM5 THEM6 THEMIS THEMIS2 THG1L THNSL1 THNSL2 THOC2 THOC5 THOC6 THOC7 THOP1 THRA THRAP3 THRB THRSP THSD1 THSD4 THSD7A THSD7B THTPA THUMPD1 THUMPD2 THUMPD3 THY1 THYN1 TIA1 TIAL1 TIAM1 TIAM2 TICAM1 TICAM2 TICRR TIE1 TIFA TIFAB TIGAR TIGD1 TIGD2 TIGD3 TIGD4 TIGD6

Column: DataSheet3.pdf-390-TIGD7
Genes (48): TIGIT TIMD4 TIMELESS TIMM10 TIMM10B TIMM13 TIMM17B TIMM22 TIMM44 TIMM50 TIMM8B TIMM9 TIMMDC1 TIMP1 TIMP2 TIMP3 TIMP4 TINAG TINAGL1 TINCR TINF2 TIPARP TIPRL TIRAP TJAP1 TJP1 TJP2 TJP3 TK1 TK2 TKFC TKT TKTL1 TLCD1 TLCD2 TLE1 TLE2 TLE3 TLE4 TLE6 TLK1 TLK2 TLL1 TLL2 TLN1 TLN2 TLR1 TLR2

Column: DataSheet3.pdf-391-TLR3
Genes (46): DCSTAMP SLC9D1 TLR4 TLR5 TLR6 TLR7 TLR8 TLR9 TLX1 TLX2 TLX3 TM2D1 TM2D3 TM4SF1 TM4SF18 TM4SF19 TM4SF20 TM4SF4 TM4SF5 TM6SF1 TM6SF2 TM7SF2 TM7SF3 TM9SF1 TM9SF2 TM9SF3 TM9SF4 TMA16 TMBIM1 TMBIM4 TMBIM6 TMC1 TMC2 TMC3 TMC4 TMC5 TMC6 TMC7 TMC8 TMCC1 TMCC2 TMCC3 TMCO1 TMCO2 TMCO4 TMCO5A

Column: DataSheet3.pdf-392-TMCO5B
Genes (47): EMC3 SLC38A12 STIMATE STIMATE-MUSTN1 TANGO6 TMCO6 TMED1 TMED10 TMED2 TMED3 TMED4 TMED5 TMED6 TMED7 TMED7-TICAM2 TMED8 TMED9 TMEFF2 TMEM100 TMEM101 TMEM106B TMEM106C TMEM107 TMEM108 TMEM109 TMEM11 TMEM114 TMEM115 TMEM116 TMEM117 TMEM119 TMEM120A TMEM120B TMEM121 TMEM123 TMEM125 TMEM126A TMEM126B TMEM127 TMEM128 TMEM129 TMEM130 TMEM131 TMEM132A TMEM132B TMEM132C TMEM132D

Column: DataSheet3.pdf-393-TMEM132E
Genes (47): ARHGAP42 CATSPERD LDAF1 SMIM43 STING1 TLCD5 TMEM134 TMEM135 TMEM138 TMEM139 TMEM140 TMEM141 TMEM143 TMEM144 TMEM145 TMEM147 TMEM14A TMEM14B TMEM14C TMEM150A TMEM150B TMEM150C TMEM151A TMEM151B TMEM154 TMEM158 TMEM161A TMEM161B TMEM163 TMEM164 TMEM165 TMEM167A TMEM167B TMEM168 TMEM169 TMEM17 TMEM170A TMEM170B TMEM171 TMEM174 TMEM175 TMEM176B TMEM177 TMEM178A TMEM178B TMEM179 TMEM179B

Column: DataSheet3.pdf-394-TMEM18
Genes (45): CEMIP2 CNEP1R1 LHFPL7 NEMP1 NEMP2 PACC1 PEDS1 PEDS1-UBE2V1 SLC35G1 SLC35G2 SLC68A1 TMEM181 TMEM182 TMEM184A TMEM184B TMEM184C TMEM185A TMEM185B TMEM186 TMEM187 TMEM190 TMEM191B TMEM192 TMEM196 TMEM200A TMEM200B TMEM200C TMEM201 TMEM202 TMEM203 TMEM204 TMEM208 TMEM209 TMEM210 TMEM212 TMEM213 TMEM214 TMEM215 TMEM216 TMEM217 TMEM218 TMEM219 TMEM220 TMEM221 TMEM222

Column: DataSheet3.pdf-395-TMEM229A
Genes (46): CATSPERH CDC50A DMAC1 LYSET NDC1 RXYLT1 SLC35D4 TMEM229B TMEM231 TMEM232 TMEM233 TMEM234 TMEM235 TMEM237 TMEM239 TMEM240 TMEM242 TMEM243 TMEM245 TMEM248 TMEM252 TMEM255A TMEM256 TMEM258 TMEM26 TMEM260 TMEM263 TMEM31 TMEM33 TMEM35A TMEM37 TMEM38A TMEM38B TMEM39A TMEM39B TMEM40 TMEM41A TMEM41B TMEM43 TMEM44 TMEM45A TMEM45B TMEM47 TMEM50A TMEM50B VMP1

Column: DataSheet3.pdf-396-TMEM51
Genes (45): EMC4 EMC6 MACO1 PGAP6 PIP4P1 PIP4P2 SARAF SYNDIG1 SYNDIG1L TLCD4 TMEM278 TMEM52 TMEM53 TMEM54 TMEM59 TMEM59L TMEM61 TMEM62 TMEM63A TMEM63B TMEM63C TMEM64 TMEM65 TMEM67 TMEM68 TMEM69 TMEM70 TMEM71 TMEM72 TMEM74 TMEM79 TMEM80 TMEM82 TMEM86A TMEM87B TMEM88 TMEM8B TMEM9 TMEM91 TMEM92 TMEM95 TMEM97 TMEM98 TMEM9B TMF1

Column: DataSheet3.pdf-397-TMIE
Genes (45): SMIM35 TIPE1 TIPE2 TIPE3 TMIGD1 TMIGD2 TMIGD3 TMOD1 TMOD2 TMOD3 TMOD4 TMPPE TMPRSS11A TMPRSS11D TMPRSS11E TMPRSS11F TMPRSS12 TMPRSS13 TMPRSS15 TMPRSS2 TMPRSS3 TMPRSS4 TMPRSS5 TMPRSS6 TMPRSS7 TMPRSS9 TMSB15A TMSB15B TMTC1 TMTC2 TMTC3 TMTC4 TMUB2 TMX1 TMX2 TMX3 TMX4 TNC TNF TNFAIP1 TNFAIP2 TNFAIP3 TNFAIP6 TNFAIP8 TNFAIP8L2-SCNM1

Column: DataSheet3.pdf-398-TNFRSF10A
Genes (49): CNOT12 TNFRSF10B TNFRSF10C TNFRSF10D TNFRSF11A TNFRSF11B TNFRSF12A TNFRSF13B TNFRSF13C TNFRSF17 TNFRSF18 TNFRSF19 TNFRSF1A TNFRSF1B TNFRSF21 TNFRSF25 TNFRSF4 TNFRSF8 TNFRSF9 TNFSF10 TNFSF11 TNFSF12 TNFSF13B TNFSF14 TNFSF15 TNFSF18 TNFSF8 TNFSF9 TNIK TNIP1 TNIP2 TNIP3 TNK1 TNK2 TNKS TNKS2 TNMD TNN TNNC1 TNNC2 TNNI2 TNNI3 TNNI3K TNNT1 TNNT2 TNNT3 TNP1 TNPO1 TNPO2

Column: DataSheet3.pdf-399-TNR
Genes (48): CELF3 TNRC18 TNRC6A TNRC6B TNRC6C TNS1 TNS2 TNS3 TNS4 TNXB TOB1 TOB2 TOLLIP TOM1 TOM1L1 TOM1L2 TOMM20 TOMM20L TOMM22 TOMM34 TOMM40 TOMM40L TOMM5 TOMM70 TONSL TOP1 TOP1MT TOP2A TOP2B TOP3A TOP3B TOPAZ1 TOPBP1 TOPORS TOR1A TOR1AIP1 TOR1AIP2 TOR2A TOR3A TOR4A TOX TOX2 TOX3 TOX4 TP53 TP53AIP1 TP53BP1 TP53BP2

Column: DataSheet3.pdf-400-TP53I11
Genes (45): TP53I13 TP53I3 TP53INP1 TP53INP2 TP53RK TP53TG3D TP53TG5 TP63 TP73 TPBG TPBGL TPCN1 TPCN2 TPD52 TPD52L1 TPD52L2 TPD52L3 TPGS1 TPH1 TPH2 TPK1 TPM1 TPM2 TPM3 TPM4 TPO TPP1 TPP2 TPPP TPPP2 TPPP3 TPR TPRA1 TPRG1 TPRG1L TPRX1 TPSAB1 TPSB2 TPSD1 TPSG1 TPST1 TPST2 TPT1 TPTE TPTE2

Column: DataSheet3.pdf-401-TPTE2P1
Genes (46): IFT54 TPX2 TRA2A TRA2B TRABD TRABD2A TRABD2B TRADD TRAF1 TRAF2 TRAF3 TRAF3IP2 TRAF3IP3 TRAF4 TRAF5 TRAF6 TRAF7 TRAFD1 TRAIP TRAK1 TRAK2 TRAM1 TRAM1L1 TRAM2 TRANK1 TRAP1 TRAPPC1 TRAPPC10 TRAPPC11 TRAPPC12 TRAPPC13 TRAPPC2 TRAPPC2L TRAPPC3 TRAPPC3L TRAPPC4 TRAPPC5 TRAPPC6A TRAPPC6B TRAPPC9 TRAT1 TRDMT1 TRDN TREH TREM1 TREM2

Column: DataSheet3.pdf-402-TREML1
Genes (45): TREML2 TRERF1 TREX1 TREX2 TRH TRHDE TRHR TRIAP1 TRIB1 TRIB2 TRIB3 TRIL TRIM10 TRIM11 TRIM13 TRIM14 TRIM15 TRIM16 TRIM17 TRIM2 TRIM21 TRIM22 TRIM23 TRIM24 TRIM25 TRIM26 TRIM27 TRIM28 TRIM29 TRIM3 TRIM31 TRIM32 TRIM33 TRIM34 TRIM36 TRIM37 TRIM38 TRIM39 TRIM4 TRIM40 TRIM41 TRIM42 TRIM44 TRIM45 TRIM46

Column: DataSheet3.pdf-403-TRIM47
Genes (47): TRIM49D2 TRIM5 TRIM50 TRIM52 TRIM54 TRIM55 TRIM56 TRIM58 TRIM59 TRIM6 TRIM6-TRIM34 TRIM60 TRIM61 TRIM62 TRIM63 TRIM64C TRIM65 TRIM66 TRIM67 TRIM68 TRIM69 TRIM7 TRIM71 TRIM72 TRIM8 TRIM9 TRIML1 TRIO TRIOBP TRIP10 TRIP11 TRIP12 TRIP13 TRIP4 TRIP6 TRIQK TRIT1 TRMT1 TRMT10A TRMT10B TRMT11 TRMT1L TRMT2A TRMT2B TRMT44 TRMT5 TYW2

Column: DataSheet3.pdf-404-TRMT61A
Genes (48): PRSS58 RO60 TRMT61B TRMU TRNAU1AP TRNP1 TRNT1 TRO TROAP TRPA1 TRPC1 TRPC3 TRPC4 TRPC4AP TRPC5 TRPC6 TRPC7 TRPM1 TRPM2 TRPM3 TRPM4 TRPM5 TRPM6 TRPM7 TRPM8 TRPS1 TRPT1 TRPV1 TRPV2 TRPV3 TRPV4 TRPV5 TRPV6 TRRAP TRUB1 TSC1 TSC2 TSC22D1 TSC22D2 TSC22D3 TSC22D4 TSEN15 TSEN2 TSEN34 TSEN54 TSFM TSG101 TSGA10

Column: DataSheet3.pdf-405-TSGA10IP
Genes (45): CEP41 TSGA13 TSHB TSHR TSHZ1 TSHZ2 TSHZ3 TSKS TSKU TSLP TSN TSNARE1 TSNAX TSNAXIP1 TSPAN1 TSPAN10 TSPAN11 TSPAN12 TSPAN14 TSPAN15 TSPAN16 TSPAN17 TSPAN18 TSPAN2 TSPAN3 TSPAN31 TSPAN32 TSPAN33 TSPAN4 TSPAN5 TSPAN6 TSPAN7 TSPAN8 TSPAN9 TSPEAR TSPO TSPY3 TSPY4 TSPYL1 TSPYL2 TSPYL4 TSPYL5 TSR1 TSR2 TSR3

Column: DataSheet3.pdf-406-TSSC1
Genes (45): CFAP70 EMC2 GFUS IFT56 IFT70A ODAD4 SKIC3 TRAPPC12 TSSC4 TSSK1B TSSK2 TSSK3 TSSK6 TST TSTD1 TSTD2 TSTD3P TTBK1 TTBK2 TTC1 TTC12 TTC13 TTC14 TTC16 TTC17 TTC19 TTC21A TTC21B TTC22 TTC23 TTC23L TTC24 TTC27 TTC28 TTC29 TTC3 TTC31 TTC32 TTC33 TTC34 TTC36 TTC38 TTC39A TTC39B TTC39C

Column: DataSheet3.pdf-407-TTC4
Genes (44): TDP2 TTC5 TTC6 TTC7A TTC7B TTC8 TTC9 TTC9B TTC9C TTF1 TTF2 TTI1 TTI2 TTK TTL TTLL1 TTLL10 TTLL11 TTLL12 TTLL2 TTLL3 TTLL4 TTLL5 TTLL6 TTLL7 TTLL8 TTLL9 TTN TTPA TTPAL TTR TTYH1 TTYH2 TTYH3 TUB TUBA1A TUBA1B TUBA1C TUBA3C TUBA3D TUBA4A TUBA4B TUBA8 TUBAL3

Column: DataSheet3.pdf-408-TUBB
Genes (44): NPRL2 POLR1F TRARG1 TUBB1 TUBB2B TUBB3 TUBB4A TUBB4B TUBB6 TUBB8 TUBD1 TUBE1 TUBG2 TUBGCP2 TUBGCP3 TUBGCP4 TUBGCP6 TUFM TUFT1 TUG1 TULP1 TULP2 TULP3 TULP4 TUNAR TUSC2 TUSC3 TUT1 TVP23A TVP23C TVP23C-CDRT4 TWF1 TWF2 TWIST1 TWIST2 TWSG1 TXK TXLNA TXLNB TXLNG TXN2 TXNDC11 TXNDC12 TXNDC15

Column: DataSheet3.pdf-409-TXNDC16
Genes (46): NME8 NME9 TXNDC17 TXNDC2 TXNDC5 TXNDC9 TXNIP TXNL1 TXNL4A TXNL4B TXNRD1 TXNRD2 TXNRD3 TYK2 TYMP TYMS TYR TYRO3 TYROBP TYRP1 TYSND1 TYW1 TYW1B TYW3 U2AF1 U2AF1L4 U2AF2 U2SURP UACA UAP1 UAP1L1 UBA1 UBA2 UBA3 UBA5 UBA6 UBA7 UBAC1 UBAC2 UBAP1 UBAP1L UBAP2 UBAP2L UBASH3A UBASH3B UBB

Column: DataSheet3.pdf-410-UBC
Genes (43): UBD UBE2A UBE2B UBE2C UBE2D1 UBE2D2 UBE2D3 UBE2D4 UBE2E1 UBE2E2 UBE2E3 UBE2F UBE2G1 UBE2G2 UBE2H UBE2I UBE2J1 UBE2J2 UBE2K UBE2L3 UBE2L6 UBE2M UBE2N UBE2O UBE2Q1 UBE2Q2 UBE2QL1 UBE2R2 UBE2S UBE2T UBE2U UBE2V1 UBE2V2 UBE2W UBE2Z UBE3A UBE3B UBE3C UBE3D UBE4A UBE4B UBFD1 UBIAD1

Column: DataSheet3.pdf-411-UBL3
Genes (47): PLA2G2C UBL4A UBL4B UBL5 UBL7 UBLCP1 UBN1 UBN2 UBOX5 UBP1 UBQLN1 UBQLN3 UBQLN4 UBQLNL UBR1 UBR2 UBR3 UBR4 UBR5 UBR7 UBTD1 UBTD2 UBTF UBXN1 UBXN10 UBXN11 UBXN2A UBXN2B UBXN4 UBXN6 UBXN7 UBXN8 UCHL1 UCHL5 UCK1 UCK2 UCKL1 UCMA UCN UCN2 UCN3 UCP1 UCP2 UCP3 UEVLD UFC1 UQCR10

Column: DataSheet3.pdf-412-UFD1L
Genes (48): BLTP3A BLTP3B NKAIN3 UFL1 UFM1 UFSP1 UFSP2 UGCG UGDH UGGT1 UGGT2 UGP2 UGT1A1 UGT1A10 UGT1A5 UGT1A6 UGT1A7 UGT1A8 UGT1A9 UGT2A1 UGT2B11 UGT2B15 UGT2B7 UGT3A1 UGT3A2 UGT8 UHRF1 UHRF2 UIMC1 ULBP1 ULBP2 ULBP3 ULK1 ULK2 ULK3 ULK4 UMAD1 UMOD UMODL1 UMPS UNC119 UNC119B UNC13A UNC13B UNC13C UNC13D UNC45A UNC45B

Column: DataSheet3.pdf-413-UNC50
Genes (44): SUN1 SUN2 UNC5A UNC5B UNC5C UNC5CL UNC5D UNC79 UNC80 UNC93A UNC93B1 UNCX UNG UNK UNKL UPB1 UPF1 UPF2 UPF3A UPF3B UPK1A UPK1B UPK2 UPK3A UPK3B UPP1 UPP2 UPRT UQCC1 UQCC2 UQCR11 UQCRB UQCRC1 UQCRC2 UQCRFS1 UQCRH UQCRQ URB1 URB2 URGCP URGCP-MRPS24 URI1 URM1 UROC1

Column: DataSheet3.pdf-414-UROD
Genes (44): UROS USB1 USE1 USF1 USF2 USH1C USH2A USHBP1 USO1 USP1 USP10 USP11 USP12 USP13 USP14 USP15 USP16 USP17L1 USP17L2 USP17L7 USP18 USP19 USP2 USP20 USP21 USP22 USP24 USP25 USP27X USP28 USP29 USP3 USP30 USP31 USP32 USP33 USP34 USP35 USP36 USP37 USP38 USP39 USP4 USP40

Column: DataSheet3.pdf-415-USP42
Genes (45): USP43 USP44 USP45 USP46 USP47 USP48 USP49 USP5 USP50 USP51 USP53 USP54 USP6 USP6NL USP7 USP8 USP9X UST UTF1 UTP11 UTP14A UTP15 UTP18 UTP20 UTP23 UTP3 UTP6 UTRN UTS2 UTS2B UTS2R UTY UVRAG UVSSA UXS1 UXT VAC14 VAMP1 VAMP2 VAMP3 VAMP4 VAMP5 VAMP8 VANGL1 VANGL2

Column: DataSheet3.pdf-416-VAPA
Genes (47): SELENOS VAPB VARS1 VARS2 VASH1 VASH2 VASN VASP VAT1 VAT1L VAV1 VAV2 VAV3 VAX1 VAX2 VBP1 VCAM1 VCAN VCL VCP VCPIP1 VCX VCX3A VCX3B VDAC1 VDAC2 VDAC3 VDR VEGFA VEGFB VEGFC VENTX VEPH1 VEZF1 VEZT VGF VGLL1 VGLL2 VGLL3 VGLL4 VHL VHLL VIL1 VILL VIM VIP VIPR1

Column: DataSheet3.pdf-417-VIPR2
Genes (45): DCAF1 VIT VKORC1 VKORC1L1 VLDLR VMA21 VMAC VMO1 VMP1 VN1R2 VNN1 VNN2 VOPP1 VPREB1 VPREB3 VPS11 VPS13B VPS13C VPS13D VPS16 VPS18 VPS25 VPS26A VPS26B VPS28 VPS29 VPS33A VPS33B VPS36 VPS37A VPS37B VPS37C VPS37D VPS39 VPS41 VPS45 VPS4A VPS4B VPS50 VPS51 VPS52 VPS53 VPS54 VPS72 VPS8

Column: DataSheet3.pdf-418-VRK1
Genes (45): INTS14 VRK2 VRK3 VRTN VSIG1 VSIG10 VSIG10L VSIG2 VSIG4 VSIG8 VSNL1 VSTM1 VSTM2A VSTM2B VSTM2L VSTM4 VSX1 VSX2 VTA1 VTCN1 VTI1A VTI1B VWA1 VWA2 VWA3A VWA3B VWA5A VWA5B1 VWA5B2 VWA7 VWA8 VWC2 VWC2L VWCE VWDE VWF WAC WAPL WARS1 WARS2 WAS WASF1 WASF2 WASF3 WASHC1

Column: DataSheet3.pdf-419-WASH3P
Genes (46): BUD23 CFAP52 DYNC2I2 GALNT17 METTL27 RCC1L TCEAL9 WASL WBP11 WBP1L WBP2 WBP2NL WBP4 WDFY1 WDFY2 WDFY3 WDFY4 WDHD1 WDPCP WDR1 WDR11 WDR12 WDR13 WDR17 WDR18 WDR19 WDR20 WDR24 WDR25 WDR26 WDR27 WDR3 WDR31 WDR33 WDR35 WDR36 WDR37 WDR38 WDR4 WDR41 WDR43 WDR44 WDR45 WDR45B WDR46 WDR47

Column: DataSheet3.pdf-420-WDR48
Genes (48): CFAP251 CFAP44 CFAP57 DAW1 DNAAF10 DNAI3 DNAI4 DPH7 DYNC2I1 NTAQ1 POC1A POC1B SKIC8 TBC1D31 WDR49 WDR5 WDR53 WDR54 WDR55 WDR59 WDR5B WDR6 WDR62 WDR64 WDR7 WDR70 WDR72 WDR73 WDR74 WDR75 WDR77 WDR81 WDR82 WDR83 WDR86 WDR87 WDR88 WDR89 WDR90 WDR91 WDR93 WDSUB1 WDTC1 WEE1 WFDC1 WFDC10B WFDC11 WRAP73

Column: DataSheet3.pdf-421-WFDC12
Genes (46): CCN4 CCN5 CCN6 NELFA NSD2 NSD3 PYM1 WFDC13 WFDC2 WFDC3 WFDC6 WFDC8 WFDC9 WFIKKN1 WFIKKN2 WFS1 WHAMM WIF1 WIPF1 WIPF2 WIPF3 WIPI1 WIPI2 WIZ WLS WNK1 WNK2 WNK3 WNK4 WNT1 WNT10A WNT10B WNT11 WNT16 WNT2 WNT2B WNT3 WNT3A WNT4 WNT5A WNT5B WNT6 WNT7A WNT7B WNT8A WNT8B

Column: DataSheet3.pdf-422-WNT9A
Genes (40): GET1 RAB6D WNT9B WRAP53 WRAP73 WRN WRNIP1 WSB1 WSB2 WSCD1 WSCD2 WT1 WTAP WTIP WWC1 WWC2 WWC3 WWOX WWP1 WWP2 WWTR1 XAB2 XAF1 XAGE3 XAGE5 XBP1 XCL1 XDH XG XIAP XIRP1 XIRP2 XK XKR4 XKR5 XKR6 XKR7 XKR8 XKR9 XKRX

Column: DataSheet3.pdf-423-XLOC_008559
Genes (48): ATP23 XPA XPC XPNPEP1 XPNPEP2 XPNPEP3 XPO4 XPO5 XPO6 XPO7 XPOT XPR1 XRCC1 XRCC2 XRCC3 XRCC4 XRCC5 XRCC6 XRN1 XRN2 XRRA1 XXYLT1 XYLB XYLT1 XYLT2 YAE1 YAF2 YAP1 YARS1 YARS2 YBEY YBX1 YBX2 YBX3 YDJC YEATS2 YEATS4 YES1 YIF1A YIF1B YIPF1 YIPF2 YIPF3 YIPF4 YIPF5 YIPF6 YIPF7 YJEFN3

Column: DataSheet3.pdf-424-YKT6
Genes (45): MAP3K19 MAP3K20 PTGR3 YLPM1 YOD1 YPEL1 YPEL2 YPEL3 YPEL4 YPEL5 YRDC YTHDC1 YTHDC2 YTHDF1 YTHDF2 YTHDF3 YWHAB YWHAE YWHAG YWHAH YWHAQ YWHAZ YY1 YY1AP1 ZACN ZAN ZAP70 ZAR1 ZAR1L ZBBX ZBED3 ZBED4 ZBED5 ZBED6 ZBED8 ZBP1 ZBTB1 ZBTB10 ZBTB11 ZBTB12 ZBTB14 ZBTB16 ZBTB17 ZBTB2 ZBTB20

Column: DataSheet3.pdf-425-ZBTB20-AS1
Genes (48): ZBTB22 ZBTB24 ZBTB25 ZBTB26 ZBTB3 ZBTB32 ZBTB33 ZBTB34 ZBTB38 ZBTB39 ZBTB4 ZBTB40 ZBTB41 ZBTB42 ZBTB43 ZBTB44 ZBTB45 ZBTB46 ZBTB47 ZBTB48 ZBTB5 ZBTB6 ZBTB7A ZBTB7B ZBTB7C ZBTB8A ZBTB8B ZBTB9 ZC2HC1B ZC3H10 ZC3H11A ZC3H12A ZC3H12B ZC3H12C ZC3H12D ZC3H13 ZC3H14 ZC3H15 ZC3H18 ZC3H3 ZC3H4 ZC3H6 ZC3H7A ZC3H7B ZC3H8 ZC3HAV1 ZC3HAV1L ZC3HC1

Column: DataSheet3.pdf-426-ZC4H2
Genes (47): RTL3 RTL4 TUT4 TUT7 ZCCHC10 ZCCHC12 ZCCHC13 ZCCHC14 ZCCHC17 ZCCHC18 ZCCHC2 ZCCHC24 ZCCHC3 ZCCHC4 ZCCHC7 ZCCHC8 ZCCHC9 ZCWPW1 ZDBF2 ZDHHC1 ZDHHC11 ZDHHC12 ZDHHC13 ZDHHC14 ZDHHC15 ZDHHC16 ZDHHC17 ZDHHC18 ZDHHC19 ZDHHC2 ZDHHC20 ZDHHC21 ZDHHC22 ZDHHC23 ZDHHC24 ZDHHC3 ZDHHC4 ZDHHC5 ZDHHC6 ZDHHC7 ZDHHC8 ZDHHC9 ZEB1 ZEB2 ZER1 ZFAND1 ZFAND2A

Column: DataSheet3.pdf-427-ZFAND2B
Genes (46): RBSN ZBTB14 ZFAND3 ZFAND4 ZFAND5 ZFAND6 ZFAT ZFC3H1 ZFHX2 ZFHX3 ZFHX4 ZFP1 ZFP14 ZFP2 ZFP28 ZFP3 ZFP30 ZFP36L1 ZFP36L2 ZFP37 ZFP41 ZFP42 ZFP57 ZFP62 ZFP64 ZFP69 ZFP69B ZFP82 ZFP90 ZFP91 ZFP92 ZFPM1 ZFPM2 ZFR ZFR2 ZFX ZFY ZFYVE1 ZFYVE16 ZFYVE19 ZFYVE21 ZFYVE26 ZFYVE27 ZFYVE28 ZNF106 ZNF112

Column: DataSheet3.pdf-428-ZFYVE9
Genes (48): ZG16B ZGLP1 ZGPAT ZHX1 ZHX1-C8orf76 ZHX2 ZHX3 ZIC1 ZIC2 ZIC3 ZIC4 ZIC5 ZIK1 ZIM2 ZKSCAN1 ZKSCAN2 ZKSCAN3 ZKSCAN4 ZKSCAN5 ZKSCAN8 ZMAT1 ZMAT2 ZMAT3 ZMAT4 ZMAT5 ZMIZ1 ZMIZ2 ZMPSTE24 ZMYM1 ZMYM2 ZMYM3 ZMYM4 ZMYM5 ZMYND10 ZMYND11 ZMYND12 ZMYND15 ZMYND19 ZMYND8 ZNF10 ZNF100 ZNF101 ZNF106 ZNF107 ZNF112 ZNF114 ZNF117 ZNF12

Column: DataSheet3.pdf-429-ZNF121
Genes (47): ZBTB35 ZKSCAN7 ZKSCAN8 ZNF124 ZNF132 ZNF133 ZNF134 ZNF135 ZNF136 ZNF14 ZNF140 ZNF141 ZNF142 ZNF143 ZNF146 ZNF148 ZNF154 ZNF155 ZNF157 ZNF16 ZNF160 ZNF165 ZNF169 ZNF17 ZNF174 ZNF175 ZNF177 ZNF180 ZNF181 ZNF182 ZNF184 ZNF185 ZNF189 ZNF19 ZNF195 ZNF197 ZNF2 ZNF20 ZNF200 ZNF202 ZNF205 ZNF207 ZNF208 ZNF211 ZNF212 ZSCAN26 ZSCAN9

Column: DataSheet3.pdf-430-ZNF213
Genes (46): ZBTB18 ZNF214 ZNF217 ZNF219 ZNF22 ZNF221 ZNF223 ZNF224 ZNF225 ZNF226 ZNF227 ZNF229 ZNF23 ZNF230 ZNF232 ZNF233 ZNF235 ZNF236 ZNF239 ZNF24 ZNF248 ZNF25 ZNF250 ZNF251 ZNF254 ZNF257 ZNF26 ZNF260 ZNF263 ZNF264 ZNF266 ZNF267 ZNF268 ZNF273 ZNF274 ZNF275 ZNF276 ZNF277 ZNF28 ZNF280A ZNF280B ZNF280D ZNF281 ZNF282 ZNF283 ZNF284

Column: DataSheet3.pdf-431-ZNF285
Genes (43): NOAZFP ZBTB21 ZNF285 ZNF286A ZNF287 ZNF292 ZNF296 ZNF3 ZNF302 ZNF304 ZNF311 ZNF317 ZNF318 ZNF319 ZNF32 ZNF322 ZNF324 ZNF324B ZNF326 ZNF329 ZNF331 ZNF333 ZNF334 ZNF335 ZNF337 ZNF33A ZNF33B ZNF34 ZNF341 ZNF343 ZNF345 ZNF346 ZNF347 ZNF350 ZNF354A ZNF354B ZNF354C ZNF358 ZNF362 ZNF365 ZNF366 ZNF367 ZSCAN31

Column: DataSheet3.pdf-432-ZNF37A
Genes (47): ZNF382 ZNF384 ZNF385A ZNF385B ZNF385C ZNF385D ZNF391 ZNF394 ZNF395 ZNF396 ZNF397 ZNF398 ZNF407 ZNF408 ZNF41 ZNF410 ZNF414 ZNF415 ZNF416 ZNF417 ZNF418 ZNF419 ZNF420 ZNF423 ZNF425 ZNF426 ZNF428 ZNF429 ZNF43 ZNF431 ZNF432 ZNF433 ZNF436 ZNF438 ZNF439 ZNF44 ZNF440 ZNF441 ZNF442 ZNF443 ZNF444 ZNF445 ZNF446 ZNF449 ZNF45 ZNF451 ZSCAN30

Column: DataSheet3.pdf-433-ZNF454
Genes (48): ZBTB49 ZNF460 ZNF461 ZNF462 ZNF467 ZNF469 ZNF470 ZNF471 ZNF473 ZNF474 ZNF479 ZNF48 ZNF480 ZNF483 ZNF484 ZNF485 ZNF486 ZNF487 ZNF488 ZNF490 ZNF491 ZNF492 ZNF496 ZNF497 ZNF500 ZNF501 ZNF502 ZNF503 ZNF506 ZNF507 ZNF510 ZNF511 ZNF512 ZNF512B ZNF513 ZNF514 ZNF516 ZNF517 ZNF518A ZNF518B ZNF519 ZNF521 ZNF524 ZNF525 ZNF526 ZNF527 ZNF528 ZSCAN25

Column: DataSheet3.pdf-434-ZNF529
Genes (46): ZNF530 ZNF532 ZNF534 ZNF536 ZNF540 ZNF541 ZNF543 ZNF544 ZNF546 ZNF547 ZNF548 ZNF549 ZNF552 ZNF554 ZNF555 ZNF557 ZNF558 ZNF559 ZNF560 ZNF561 ZNF562 ZNF563 ZNF564 ZNF565 ZNF567 ZNF568 ZNF569 ZNF57 ZNF570 ZNF571 ZNF572 ZNF573 ZNF574 ZNF575 ZNF576 ZNF577 ZNF578 ZNF579 ZNF580 ZNF581 ZNF582 ZNF583 ZNF584 ZNF586 ZNF587 ZNF587B

Column: DataSheet3.pdf-435-ZNF589
Genes (47): ZNF592 ZNF593 ZNF594 ZNF596 ZNF597 ZNF598 ZNF599 ZNF600 ZNF605 ZNF606 ZNF607 ZNF608 ZNF609 ZNF610 ZNF611 ZNF613 ZNF614 ZNF615 ZNF616 ZNF618 ZNF619 ZNF620 ZNF621 ZNF622 ZNF623 ZNF624 ZNF625 ZNF626 ZNF627 ZNF628 ZNF629 ZNF630 ZNF638 ZNF639 ZNF641 ZNF644 ZNF646 ZNF648 ZNF649 ZNF652 ZNF653 ZNF654 ZNF655 ZNF660 ZNF662 ZNF664 ZNF665

Column: DataSheet3.pdf-436-ZNF667
Genes (47): KRABD4 KRABD5 ZNF668 ZNF669 ZNF671 ZNF672 ZNF674 ZNF675 ZNF676 ZNF677 ZNF678 ZNF679 ZNF680 ZNF681 ZNF682 ZNF683 ZNF684 ZNF687 ZNF688 ZNF689 ZNF69 ZNF691 ZNF692 ZNF695 ZNF696 ZNF697 ZNF699 ZNF7 ZNF70 ZNF700 ZNF701 ZNF703 ZNF704 ZNF705A ZNF705D ZNF705G ZNF706 ZNF707 ZNF708 ZNF709 ZNF71 ZNF710 ZNF711 ZNF713 ZNF716 ZNF717 ZNF718

Column: DataSheet3.pdf-437-ZNF726
Genes (44): ZNF727 ZNF728 ZNF729 ZNF730 ZNF738 ZNF74 ZNF740 ZNF746 ZNF747 ZNF749 ZNF750 ZNF75A ZNF75D ZNF76 ZNF761 ZNF763 ZNF764 ZNF765 ZNF766 ZNF768 ZNF77 ZNF770 ZNF771 ZNF773 ZNF774 ZNF775 ZNF776 ZNF777 ZNF778 ZNF780A ZNF782 ZNF783 ZNF784 ZNF785 ZNF786 ZNF787 ZNF789 ZNF79 ZNF790 ZNF791 ZNF792 ZNF793 ZNF799 ZNF8

Column: DataSheet3.pdf-438-ZNF80
Genes (44): CHAMP1 ZNF800 ZNF804A ZNF804B ZNF805 ZNF808 ZNF81 ZNF813 ZNF814 ZNF816 ZNF821 ZNF823 ZNF827 ZNF829 ZNF83 ZNF830 ZNF831 ZNF835 ZNF836 ZNF837 ZNF839 ZNF84 ZNF841 ZNF843 ZNF844 ZNF845 ZNF846 ZNF852 ZNF853 ZNF860 ZNF862 ZNF865 ZNF878 ZNF879 ZNF880 ZNF888 ZNF891 ZNF90 ZNF92 ZNF93 ZNF98 ZNFX1 ZNHIT1 ZNHIT2

Column: DataSheet3.pdf-439-ZNHIT3
Genes (45): POLR1H ZNHIT6 ZNRF1 ZNRF2 ZNRF3 ZNRF4 ZP1 ZP2 ZP3 ZP4 ZPBP ZPBP2 ZPLD1 ZRANB1 ZRANB2 ZRANB3 ZRSR2 ZSCAN1 ZSCAN10 ZSCAN12 ZSCAN16 ZSCAN18 ZSCAN2 ZSCAN20 ZSCAN21 ZSCAN22 ZSCAN23 ZSCAN25 ZSCAN26 ZSCAN31 ZSCAN32 ZSCAN4 ZSCAN5A ZSCAN9 ZSWIM1 ZSWIM2 ZSWIM3 ZSWIM4 ZSWIM5 ZSWIM6 ZSWIM8 ZUP1 ZW10 ZWILCH ZWINT

Column: DataSheet3.pdf-440-ZXDA
Genes (7): ZXDB ZXDC ZYG11A ZYG11B ZYX ZZEF1 ZZZ3
